Paper: PMC11896190
Gene lists read by software from the paper's tables and supplementary files (Rummagene). Names were converted to human gene symbols, whatever the organism studied; row order is not kept.

Column: KJM2-36-441-s001.docx-0-Genes
Genes (7): CCR6, ATF4, ERN1, FLT3, GAPDH, ATF6, DDIT3
